Source: Rummagene, which extracts columns of genes from supplementary tables. Genes are given as human symbols even where the study used another organism, and not in the table's order.

Genes (5): ATXN1, ATXN3, ATXN7, CACNA1A, HTT
Column: ANA-79-983-s001.docx-2-Disease_Group
Caption: Supporting Information  Click here for additional data file

Genes (8): AR, ATN1, ATXN1, ATXN3, ATXN7, CACNA1A, HTT, TBP
Column: ANA-79-983.nxml--Repeat_Disorder
Caption: these were significant after Bonferroni correction for eight disease combinations and 22 SNPs (Table **4**)  Individual SNPs Showing Significant Associations With the Age at Onset in Polyglutamine DiseasesAll (HD+SCAs)All SCAsHDSCA1SCA6

Genes (6): ATXN1, ATXN3, ATXN7, CACNA1A, HTT, TBP
Column: ANA-79-983.nxml--Disease

Paper: PMC4914895
